Paper: PMC12277429
Gene lists read by software from the paper's tables and supplementary files (Rummagene). Names were converted to human gene symbols, whatever the organism studied; row order is not kept.

Column: 41598_2025_12553_MOESM4_ESM.xlsx-PPI_gene_selection_process-Betweenness
Genes (40): CD79B, CD40, PIK3CD, RCC1, SNX9, MRPS26, CSNK2A1, MACF1, PRDM2, RALGAPB, UBXN7, DHX8, POLR1B, CTCF, DNM2, MED21, VAMP4, LATS1, MRPS5, PBRM1, SETD2, ILF3, KHSRP, RRP1B, RSL1D1, IKZF3, HNRNPA1, NUP50, MFN2, MCM7, MTMR1, GSK3B, GNL3, CBX5, DNMT3A, NAE1, DCUN1D4, PDCD11, CLTC, ITGB1

Column: 41598_2025_12553_MOESM4_ESM.xlsx-PPI_gene_selection_process-BottleNeck
Genes (40): EIF4G1, MRPS26, CLTC, DCUN1D4, SOS1, MTMR1, DNM2, DOCK9, CTCF, GSK3B, MCM7, NAE1, MFN2, UBXN7, KHSRP, SETD2, PTPA, HNRNPA1, MACF1, CCT4, GNL3, SNX9, NUP50, RALGAPB, PDCD11, RCC1, MED21, LIG1, RHOF, INPP4A, CD79B, CBX5, DTYMK, RNF139, DHX8, POLR1B, PIK3CD, MRPS5, MSH2, ITGB1

Column: 41598_2025_12553_MOESM4_ESM.xlsx-PPI_gene_selection_process-Closeness
Genes (40): IGF1R, EIF4G1, EIF3C, CBX5, CCT4, RSL1D1, POLR1B, RUNX2, MRPS5, UBXN7, SETD2, RRP1B, SNX9, HNRNPA1, MED21, DHX8, MCM7, GSK3B, CTCF, TRMT2B, PDCD11, EIF3CL, ZEB1, DDX46, FUBP1, KHSRP, TRMT11, CSNK2A1, PTPA, PIK3CD, RCC1, SOS1, TCOF1, PBRM1, ILF3, GNL3, DNMT3A, ITGB1, EDC3, MSH2

Column: 41598_2025_12553_MOESM4_ESM.xlsx-PPI_gene_selection_process-ClusteringCoefficient
Genes (40): PIK3CD, TRMT2B, PRDM2, DEFA1, CLTC, PTPA, GNL3, FUBP1, TRMT11, RSL1D1, PPP2R5D, CD8B, VAMP4, LCN2, ZEB1, IGF1R, RNMT, DNMT3A, KHSRP, NOG, TSNARE1, NFATC2, MFN1, DEFA1B, LIG1, SOS1, RUNX2, MTFP1, ELP1, EIF3CL, EDC3, ILF3, DDX46, EED, CTCF, SMN2, DHX8, RRP1B, VAMP1, CNOT6

Column: 41598_2025_12553_MOESM4_ESM.xlsx-PPI_gene_selection_process-Degree
Genes (40): ILF3, EIF3CL, CTCF, UBXN7, PDCD11, TRMT11, RRP1B, KHSRP, MSH2, FUBP1, ITGB1, LIG1, MED21, CBX5, RSL1D1, MCM7, DNMT3A, POLE, MFN2, CD40, POLR1B, CD79B, SNX9, EIF3C, IGF1R, MTMR1, CSNK2A1, SETD2, GNL3, PBRM1, GSK3B, RUNX2, EIF4G1, DNM2, PIK3CD, MRPS5, DHX8, HNRNPA1, SMN2, MFN1

Column: 41598_2025_12553_MOESM4_ESM.xlsx-PPI_gene_selection_process-DNMC
Genes (40): EED, DNMT3A, CLTC, HNRNPA1, TRMT2B, GNL3, SMN2, IGF1R, RRP1B, KHSRP, MFN1, SOS1, MED21, ITGB1, MRPS5, EIF4G1, PBRM1, FUBP1, MCM7, RSL1D1, ILF3, CTCF, DHX8, DNM2, ZEB1, CBX5, EIF3C, PTPA, POLE, EIF3CL, GSK3B, MSH2, POLR1B, RUNX2, PIK3CD, SETD2, RNMT, LIG1, CD8B, TRMT11

Column: 41598_2025_12553_MOESM4_ESM.xlsx-PPI_gene_selection_process-EcCentricity
Genes (40): LATS1, POLR1B, ITGB1, PPRC1, MSH2, EDC3, MTMR1, EIF4G1, NDUFS3, MCM7, DHX8, CLTC, PDCD11, NUP50, EIF3CL, UBXN7, PIK3CD, MED21, CTCF, RSL1D1, PBRM1, ELP1, TRMT2B, LIG1, POLE, SOS1, CSNK2A1, GNL3, MRPS5, RCC1, PTPA, KHSRP, DNMT3A, TRMT11, PRDM2, TCOF1, RRP1B, HP1BP3, EIF3C, GSK3B

Column: 41598_2025_12553_MOESM4_ESM.xlsx-PPI_gene_selection_process-EPC
Genes (40): SETD2, RUNX2, ITGB1, POLR1B, MCM7, EDC3, NUP50, CBX5, KHSRP, EIF3CL, RCC1, ILF3, CSNK2A1, DNMT3A, UBXN7, FUBP1, RRP1B, TRMT11, ELP1, IGF1R, EIF3C, HNRNPA1, GNL3, EIF4G1, SMN2, ZEB1, CTCF, POLE, PDCD11, SOS1, PIK3CD, TRMT2B, DHX8, MSH2, PBRM1, GSK3B, YTHDC2, MRPS5, DDX46, RSL1D1

Column: 41598_2025_12553_MOESM4_ESM.xlsx-PPI_gene_selection_process-MCC; 41598_2025_12553_MOESM4_ESM.xlsx-PPI_gene_selection_process-NNC
Genes (40): EIF3C, SMN2, GSK3B, PBRM1, IGF1R, CD79B, LIG1, ITGB1, GNL3, SOS1, TRMT11, EIF4G1, MFN2, EIF3CL, MSH2, ZEB1, RUNX2, MRPS5, TRMT2B, MCM7, RSL1D1, CD40, DDX46, DHX8, POLR1B, DNM2, SETD2, PIK3CD, MFN1, CTCF, DNMT3A, KHSRP, PDCD11, FUBP1, ILF3, HNRNPA1, POLE, CBX5, RRP1B, EED

Column: 41598_2025_12553_MOESM4_ESM.xlsx-PPI_gene_selection_process-Radiality
Genes (40): RUNX2, RSL1D1, TRMT11, PDCD11, CBX5, TRMT2B, MACF1, MSH2, ZEB1, RRP1B, SOS1, CSNK2A1, RCC1, EDC3, ILF3, CLTC, KHSRP, HNRNPA1, UBXN7, CCT4, IGF1R, CTCF, GNL3, TCOF1, MCM7, DHX8, EIF4G1, SETD2, EIF3CL, SNX9, PIK3CD, GSK3B, MED21, EIF3C, POLR1B, ITGB1, DNMT3A, MRPS5, DDX46, PTPA

Column: 41598_2025_12553_MOESM4_ESM.xlsx-PPI_gene_selection_process-Stress
Genes (40): MED21, POLR1B, YTHDC2, MRPS5, PRDM2, SNX9, MRPS26, RRP1B, SETD2, ITGB1, MCM7, RSL1D1, MFN2, CBX5, SOS1, CSNK2A1, MACF1, CD79B, CTCF, MTMR1, PDCD11, DHX8, DCUN1D4, GNL3, DNMT3A, UBXN7, GSK3B, CLTC, RCC1, DNM2, KHSRP, VAMP4, NUP50, RALGAPB, PBRM1, ILF3, HNRNPA1, PIK3CD, IKZF3, CD40

Column: 41598_2025_12553_MOESM8_ESM.xlsx-mRNA_TF-TF
Genes (30): TP53, JUND, NRF1, YY1, JUN, SRF, E2F1, POU2F2, USF2, ARID3A, NFIC, ESR1, HINFP, MAX, GATA2, BRCA1, NKX3-2, NKX3-1, SPIB, FOXC1, TP63, STAT1, NFYA, FOXL1, USF1, RUNX2, STAT3, NKX2-5, PPARG, RELA
